Paper: PMC6836073
Source: Rummagene, which extracts columns of genes from supplementary tables. Genes are given as human symbols even where the study used another organism, and not in the table's order.

Column: eor-4-595.nxml--Gene
Caption: such studies so far.2 Briefly, these candidate genes related with DDH are classified in **Table 1**  Genes related to developmental dysplasia of the hip (DDH) in studiesWISP3CX3CR120q11.22 UQCCGDF5UQCCTGFB1 locus29 IL6 locus-572GDF5PAPPA2HOXB9COL1A1 Gene PromoterTbx4ASPNHOXD9chromosome 17q21
Genes (8): ASPN, CCN6, CX3CR1, GDF5, HOXB9, HOXD9, PAPPA2, UQCC1
